Paper: PMC12322144
Gene lists read by software from the paper's tables and supplementary files (Rummagene). Names were converted to human gene symbols, whatever the organism studied; row order is not kept.

Column: 41467_2025_62512_MOESM1_ESM.pdf-0-Symbol
Genes (48): JUNB, FOSB, CCN1, SOX18, BHLHE40, VASN, HEY1, FSTL3, SIK1, CYP24A1, SNAI2, IL11, SERPINE1, ASMTL, CLCF1, SOX9, PIM1, DLX2, SULT1A3, WNT11, JUN, PLAUR, SEMA7A, MN1, BAMBI, RASSF10, ATF3, HS3ST2, SMAD7, RGPD6, MAFB, SKIL, TMCC2, IER3, TGM2, PHLDA2, NEDD9, ADAMTS15, BMF, EGR3, MYEOV, WNT9A, GADD45B, PMEPA1, CCN2, ACKR3, NOG, CDKN1A

Column: 41467_2025_62512_MOESM4_ESM.pdf-0-Target
Genes (6): CHD4, JUNB, SMAD7, GAPDH, SERPINE1, IL11
